Paper: PMC12153449
Gene lists read by software from the paper's tables and supplementary files (Rummagene). Names were converted to human gene symbols, whatever the organism studied; row order is not kept.

Column: fvets-12-1571803.nxml-Table_4-Gene_name
Genes (21): MT-ND2, TNC, FGF21, IGF1R, ATP5PD, ITGA9, KRT14, FGF5, KRT74, MT-CO2, MT-ND3, NDUFA3, MT-ATP6, KRT10, ATP5MC3, NDUFS6, KRT1, IGF1, KRT39, IGF2, TNN
